Source: Rummagene, which extracts columns of genes from supplementary tables. Genes are given as human symbols even where the study used another organism, and not in the table's order.

Genes (10): VEGFA, EGFR, TF, PTEN, GCM1, BCL2, AFP, LAIR2, TUBB1, GAPDH
Column: 12958_2019_494_MOESM1_ESM.doc-0-Name
Caption: The following genes were used for microarray validation: alpha-fetoprotein (AFP); glial cells missing homolog **1**  Table S1. Detail information on the selection of primers for real-time RT-PCR experiments (DOC 34 kb)

Paper: PMC6604150
